Paper: PMC9274165
Gene lists read by software from the paper's tables and supplementary files (Rummagene). Names were converted to human gene symbols, whatever the organism studied; row order is not kept.

Column: fpls-13-876095.nxml--Chr_1
Caption: call rate ≥ 90%, and they were unevenly distributed throughout the G. hirsutum genome (**Table 2**)  Summary of SNPs in the 26 chromosomes of G. hirsutum racesD1D2D3D4D5D6D7D8D9D10D11D12D13
Genes (7): MAB21L3, DIO2, UBA7, ACKR2, DIO3, CENPX, USE1
